Paper: PMC10610897
Gene lists read by software from the paper's tables and supplementary files (Rummagene). Names were converted to human gene symbols, whatever the organism studied; row order is not kept.

Column: vaccines-11-01593.nxml--Target_Gene
Caption: mRNAs through cis action, and one lncRNA regulates its target gene through trans action (**Table 1**)  DE mRNA targeting virus response and its matched DE lncRNATLR2HCLS1RHOHIFIT5HPXRSAD2SQSTM1 (p62)NF2AP2B1CLDN1IRF2ERC1AHNAKHNRNPRMAP3K7(MKK7)EXOSC4
Genes (15): AHNAK, AP2B1, CLDN1, ERC1, EXOSC4, HCLS1, HNRNPR, HPX, IFIT5, IRF2, MAP3K7, NF2, RHOH, RSAD2, TLR2
